Paper: PMC11078187
Source: Rummagene, which extracts columns of genes from supplementary tables. Genes are given as human symbols even where the study used another organism, and not in the table's order.

Column: sciadv.adj1468_sm.pdf-4-Target
Genes (6): MMP7, PRODH, CDK1, TUBB, FURIN, EIF2AK3
